Paper: PMC13634751
Source: Rummagene, which extracts columns of genes from supplementary tables. Genes are given as human symbols even where the study used another organism, and not in the table's order.

Column: mmc1.docx-0-Gene_Name
Genes (6): ENTPD5, RRM2, PDE3A, GDA, NT5E, IMPDH1
